Paper: PMC7398919
Gene lists read by software from the paper's tables and supplementary files (Rummagene). Names were converted to human gene symbols, whatever the organism studied; row order is not kept.

Column: 41598_2020_Article_69467.nxml--Gene
Caption: MAF more than or equal to 0.1 according to the HapMap for Japan (Table **8**)  Candidate gene polymorphismBCRSLC6A15ADCYAP1R1SIRT1HTR2AMAOB (male)MAOB (female)
Genes (6): HTR2A MAOB BCR ADCYAP1R1 SLC6A15 SIRT1
